Paper: PMC7550636
Gene lists read by software from the paper's tables and supplementary files (Rummagene). Names were converted to human gene symbols, whatever the organism studied; row order is not kept.

Column: Table_1.docx-0-Transcript
Caption: TaqMan gene expression assays were used (Life Technologies, Australia, **Supplementary Table 1**)  Click here for additional data file
Genes (7): TBP UBC C4A C3 GAPDH CD55 C1QA

Column: Table_1.docx-0-Transcript_1
Caption: TaqMan gene expression assays were used (Life Technologies, Australia, **Supplementary Table 1**)  Click here for additional data file
Genes (7): CD163 MRC1 FN1 CD59 FCGR1A ICAM1 HEXB
